Paper: PMC11972320
Source: Rummagene, which extracts columns of genes from supplementary tables. Genes are given as human symbols even where the study used another organism, and not in the table's order.

Column: 41420_2025_Article_2429.nxml-Table_1-Therapeutic_target
Genes (8): CD19 CD22 CD33 EGFR ERBB2 TF TNFRSF17 TNFRSF8
